Paper: PMC6131304
Source: Rummagene, which extracts columns of genes from supplementary tables. Genes are given as human symbols even where the study used another organism, and not in the table's order.

Column: fmicb-09-02086.nxml--Cellular_interacting
Caption: Table **1**  Interactions of cellular proteins with the proteins of PCV2 (Lv et al., 2014)proteinsSyncoilinc-mycZNF265TDGVG5QC1qBP-selectingC1qRMKRN1NAP1Par-4NPM1Hsp40Hsp70DDE-like transposasepoRGS16pPirh2FHCSNRPNCOX8ALamin CANT3GPNMBCYP1A1YWHABZNF511SRSF3
Genes (17): SNRPN DNAJB1 YWHAB CYP1A1 COX8A ZRANB2 GPNMB TDG C1QBP AGGF1 SLC25A6 SELP MKRN1 PAWR NPM1 SRSF3 ZNF511
